Paper: PMC13760473 (part 1 of 2)
Gene lists read by software from the paper's tables and supplementary files (Rummagene). Names were converted to human gene symbols, whatever the organism studied; row order is not kept.

Column: mmc2.xlsx-Table_S3-Unnamed_3
Genes (860): ZC2HC1A MEA1 DNAJB5 TEAD3 SERPINB2 MMP13 USP53 NDNF GNAQ PPP1R12A GKAP1 CDH7 TACC3 COL21A1 FUT9 SMC3 PCDHGA5 PALS1 ENC1 PLD6 ERC2 FSBP FNIP2 BDP1 DNMT3A ZNF488 RGS2 HSPH1 SMCHD1 SEC63 MOK SHISA4 CCDC186 ATG5 LRRFIP2 APPL1 CHD1 BRWD1 HTT SEC61A1 RAI14 PACSIN2 CDH12 STIM2 CLCN1 DMXL1 EVC2 CACNB2 ATXN3 C8A LTN1 NPY SRSF3 DPY19L1 ZMYND8 LRRN3 NRAP ADGRA3 KIF11 DBI VNN2 LIFR MCF2L CMKLR2 SPAG1 BCHE TTC3 PKNOX1 WARS1 SHOX2 CAPZA2 WSB1 SREK1 KLHL4 EIF3E LRRC8C VPS13C VPS13A PSIP1 GCG TMA16 NPAS2 RESF1 FAM13B PNPLA8 EXPH5 FAM169A RELL1 JCHAIN NANOS1 FCHO2 BCL6 SHISA6 PKD2L1 CLVS2 DLG5 DNAJA1 FAT1 RBPJ CHAT LMBRD1 UTRN ITGA4 NIPBL WIPF2 RHOJ HSP90B1 GIMAP7 TMEM269 KCNH7 CLEC2D CPLANE1 CAPN9 POLR3G NPR1 B3GALT2 ANKRD31 ZMYND11 ABHD3 DNAJC2 AMMECR1 MTIF3 ZNF217 PAX5 PAWR MTMR12 SMC5 TTC6 KIAA0408 RXFP1 MSANTD4 TM4SF4 PCCB BTBD8 CAMSAP1 MYO9B RSRC2 TRIM36 IQSEC3 ZHX1 GABRB2 TET1 USP16 AKAP11 CASP8AP2 PMP2 ABHD18 SFMBT2 IL17RD ANGPT1 TRPA1 JARID2 GOLIM4 HACD1 BRCA2 ADCY10 CDK6 IFT81 ADH1A ANKRD40 NEK1 TRIP11 SCOC NKAIN1 PLPPR4 AGA CXADR CBLN4 STAG2 MCAM COL1A1 HMGCS2 CLIC6 ATP7B SASS6 RICTOR A2M VCAM1 BRIP1 OGFRL1 DNAH7 SENP6 TNFRSF1A ARL5B SCN2A GCC2 MAP7D2 PPARA GPR34 SPDL1 FHL3 HLA-DRB1 COL4A2 POPDC2 ZNF326 NKTR RWDD3 UACA GRM8 PRLHR CDH6 RANBP2 GATA2 CCDC170 USP15 LIPG CBLN2 AKAP9 PRP4K ARID4B USPL1 ZBED4 LRRIQ1 IGF2BP3 HNRNPL PTPN21 NES FDX1 SLC16A7 PLA2G4A CYP3A7 ALB NDUFB3 APBA2 SYT10 SLC2A9 SBF2 GSTA4 DBT SOCS3 TNXB NECTIN3 HELB STX2 CYP19A1 SMC6 LUC7L3 KCNH6 ATP6V0A4 AKAP6 SPP1 TET2 ZNF507 NEUROD2 EIF5B TPR CHRM4 SFSWAP C1QL3 FOSB TAL1 LIPA ABCA1 FOXO3 PLAT HSPB8 TXN OTUD1 PCDHGA2 RFX3 SERINC5 NCAM2 VWF AGT ARHGAP21 GPM6A PPP1R3D GARIN6 ATRX MRPL19 RPAP3 VPS50 GPR17 NRARP EPHA3 KCND2 ADHFE1 NFX1 PRSS12 NRCAM RSRP1 MYPN ICE1 PTGR2 DMBT1 MYLK SSB LAMP2 HSP90AA1 ASPM ARHGAP32 HRH3 SDR42E2 IGSF9B HERC3 HYCC2 DAW1 SUCNR1 GRIA2 USH1C TUT7 CYRIB CLOCK XPO1 SRSF11 CDH10 CIT PITPNB NOL10 PCM1 RNPC3 MR1 ATRNL1 TNFAIP6 PAQR8 C3 FAM184A NDST3 STRBP PCGF5 ATXN7L1 CYP7B1 KIF16B GCK ZBTB38 CABCOCO1 CIC RSPH14 PMF1 CFAP100 PRUNE2 FAM13C AGL ANO3 GLYATL3 ALDOB GLI2 ABHD2 AKAP17A MED29 U2SURP SLCO2A1 SAA2 TIE1 MYB PPA2 MACROH2A2 KCNT2 CDH5 SETBP1 BMAL2 ARPP21 MDN1 NEK5 ADAMTS7 MTSS2 DNAH5 CHGA A2ML1 ELOVL2 PTPN11 CCDC88A SLC25A12 TP53I3 DEPDC7 TERF1 AFAP1L2 FAP FGFR1OP2 SYCP3 ZNF148 PDS5B ZNF621 ZNF831 LUM PCDHA2 PNOC SYNE1 LUZP2 MARCHF1 DDX1 ZNF292 PPP2R5C OBSCN AIMP1 RAP2A CCDC40 KRT14 SNTG1 PTCD1 MIDEAS NAPG SYNM PLEKHA5 FLRT2 MUSTN1 SNED1 ADAM10 RAB43 KCTD21 TANK GALNT3 GBE1 FAM131B GANC HSD11B1L GRP CWC22 CLK4 PLS1 HTR7 CASP2 RPS5 VPS35L CYP2C9 CACNG7 PAPSS2 SLC15A2 EEPD1 HPX OTOR CRH GPR22 PCF11 TPPP PTPN14 SLC30A2 NKD1 FGB COL22A1 LRRC40 ERCC6 TJP3 VIT AGTPBP1 ZNF366 USP42 ALK PRSS57 HHLA2 HMCN1 PHKB HHIPL1 NAV2 JMJD1C IFNAR1 CCDC88C SLC67A1 ADGRG6 WDR17 NPTX1 NREP CLSTN2 TRANK1 CLIC5 GSTA3 PRLH FGG TBC1D32 SLITRK3 PLXNB2 MYT1L GPAT3 PCDHB15 GPC5 CALD1 CHST9 OIP5 GABRA2 STARD9 BTN3A1 OXR1 PLD5 BRD9 PROSER2 CCDC169 VSTM2L AGR2 RBM33 NAV1 PVALB FOSL2 IFT74 FER UBL5 NUB1 CHMP2B S100A9 F13A1 PTN REV3L CNKSR1 ASAP1 TRAF3 NTNG1 GZMA ARL13B FBXO30 ZNHIT2 PTGS2 ABCB1 PLK3 IQGAP2 ARHGEF7 SPHKAP DST COL1A2 FAM204A BACC1 CIBAR1 HOOK1 CAD SULF1 FAM107A SECISBP2 PAXBP1 GRM5 CCAR1 ST6GALNAC3 TIPARP GABRR1 ASPN IFITM10 KNG1 GREM1 FGF11 GNL2 ATAD2B TMOD3 KRAS SYT15 PARP11 PIK3C2G INPP5K COL20A1 CNTFR CUTA LRP1B SUGP2 AMY2A RBMS3 PDLIM3 RGS22 PRSS56 G6PC1 PTPRD SCN1A CTC1 CDH13 ADORA2B ITGA2 TNR DNAAF11 SHISA3 CACNA2D1 HRG CFAP251 SYT4 GUCY1A1 NR2C2 HSPA4L CGNL1 SACS HSPBAP1 PSPH CELF4 PLCB4 IGLL5 TESC EML5 ADGRL4 G2E3 BID CADM2 RAG2 ENKUR ZBBX COPS2 PNRC1 LRGUK PRKX ZFAT ZNF518B ANKS1B ESF1 NFIL3 TUBB6 DNAJA4 GALM JAKMIP2 POU1F1 PHF3 FGL2 DENND1B MATR3 TRPM7 FAM162B LIN7C PARP4 SLC19A3 RLN3 MAT1A THOC2 ARHGAP20 MANEA ATP5MK CFAP43 ADAMTS17 SLITRK6 HECTD1 SORBS2 RYR2 BLTP3B DIS3L POF1B CCPG1 RAD51AP1 GTSF1 SUSD1 KCNJ4 CNTRL RNASEK MSMB SPRY3 PRL CA4 ARC ANKRD26 GPAM TRPM3 BAHD1 GRIN2A HABP2 KIFC1 ABCB11 F10 FNDC1 RSPH1 ZFC3H1 FAM151B PDK4 DRAXIN PHF20L1 USP34 THSD1 CCR6 NOX4 MAST4 POGLUT1 TSPAN5 SERPINA3 IFT25 DKK2 PCDHB4 MEGF6 IFT54 MMRN2 ANKRD34B CLK1 ELOC PCK2 HSPA8 SLC13A5 BMP2 SESN3 CCNT2 ZDBF2 SMARCA5 SLC17A8 SLC35F5 RORA FADS2 NBEAL1 FAM217B ANO5 VAV3 OSBPL3 PLG SANBR GLG1 LGI1 MICU2 MTCL3 SNAP23 C1QL4 FOXP2 WDR36 OLIG2 COL26A1 NEDD8 STRN ICE2 LYST PTPRZ1 TMX3 SEMA3E CARD9 FGD4 TAT XKR7 CHD9 PDE5A PRR14L TTC21B MOG SLTM ADCY8 RYR3 CHPT1 CFAP54 RRAGD CFAP92 ITSN1 PCBD1 NBL1 ZIC3 RASSF9 SYT9 LDHA ROCK2 SGCZ ABCD3 ZNF644 OFD1 PHIP HTD2 TOR1AIP1 RORB SUZ12 CSMD3 S100A6 CHRNA2 SUB1 BMERB1 COMMD6 TRIM2 CACNA1D CFAP74 HPD CDH18 PROX2 MXRA5 USP8 PIGR AFF2 PTPRC NAAA NAV3 AHI1 ZBTB18 SEMA5A TDO2 ACSBG1 DNAH10 JAK2 GPR37 ARHGAP5 FOXP1 DYNC2H1 ERCC8 CCDC34 UNC13C VIP MYOT LRRC49 RB1CC1 ADGRG4 TCEANC TEKT1 CIB3 DLGAP5 APOA4 HACE1 AQP4 CCDC39 RPS24 EEIG2 PECAM1 ZDHHC21 TTYH3 CERS1 DZIP1 FSIP1 EMP2 DOCK9 CPQ PDYN ZFAND5 RAC3 FRZB KIDINS220 CUBN KATNBL1 NOL8 GADL1 FSTL5 ZBTB34 KBTBD3 CD99L2 RBBP6 FGA MELTF PLCB1 ADCYAP1 LYAR CMTM6 PPDPFL COLEC11 DGKB HTR1D RBM25 GMNC SYTL2 SPINT1 NID1 BACH1 RASGRF2 CCDC141 GID8 PIK3R1 CNKSR2 MEOX2 SLITRK4 TCP11L2 RPL6 ZBTB20 GPR65 UBR2 KNDC1 PIGZ F5 MIGA1 ZNF236 GLUL BHLHE41 MYO16 CHRM2 ARID4A DPYSL4 PGAP1 NAALAD2 APC SREK1IP1 SMOC1 PDS5A SLC24A4 TLNRD1 CDKN2C ASCC3 BCAR3 MAP7 RALGPS1 GC MIEF1 C8B DAB2 DENND4C GYG1 PPFIBP2 ADIPOR2

Column: mmc2.xlsx-Table_S5-Unnamed_3
Genes (399): UNC5A KLF5 VSNL1 PPP1R1B SLC6A6 COL5A1 EXOC3L4 COL4A2 APOLD1 SOX9 RGS3 FBN2 UXT GDPD2 ACTA1 LHFPL2 SLC35F3 PECAM1 ANGPTL4 MAFB FIGLA RIMS4 SLC1A2 HS3ST6 ZNHIT2 ADCY10 TLR4 DRGX GALNT1 CPA2 COL6A1 MAS1 BARX2 PTX3 PTPN6 CAVIN2 REN BMF GPD1L PLA2G3 PRDM1 SWAP70 ADAMTS15 KCNK3 KCNQ3 LY6E FHL2 CYP17A1 GDF6 HOXB2 FBLN1 MEF2C CHRDL2 IL17REL PLXNC1 KCNE3 PLPP4 CLEC2D ACKR4 TOX2 ENPP3 CAV1 MYO1B SLN CDH5 SLC2A9 PPP1R17 MMP3 DPT SORBS1 RUNX2 CRISPLD2 ARHGAP28 PLCD1 EDN2 PDE1C CYBB GALNT15 IL13RA2 FAM110A CNTN5 UBASH3B PRG4 VIL1 CIMAP3 CYP3A7 CUZD1 CAPN2 APOB MAN1A1 INPP5D CDH13 RXRG COL8A1 TEX47 CDH11 SIGIRR ACTA2 CTSK NEFH HPCA BMPER TESK1 CHST11 TSPAN4 MAOA CITED2 BRINP2 OPCML RASSF2 IHH FST SSPN HAND2 MYOF ITGA8 ARHGAP31 TRIM29 CCDC63 TNR SPP1 CARD11 TGM4 PIEZO2 ADAMTS19 FN1 HTR2A SLC66A3 LAPTM5 STAB1 SLC24A4 PDGFD INKA2 CTSC COL6A2 THRB MCAM THBS2 SMAD4 FAP COL12A1 NCF2 ADGRL4 VTN GABRA3 SOCS3 HKDC1 NR4A3 DOCK8 RND1 WIF1 CLDN15 NR4A2 TXNDC5 TMEM45B LIF SPTBN2 VCAN TEK TRHDE SERPINB2 HAPLN1 FLI1 CLMP MRC1 TFPI2 SLC26A7 CRYBA4 MMD2 ABCA9 STAR ARHGAP32 SETMAR TSPAN32 CALB1 ADAMTS1 PRL COL18A1 CFH MMP1 LBH GPR20 CORIN CALCA CCDC80 BDH2 DMBT1 COL4A1 SHISA6 TMEM117 P4HA3 SOD3 KIRREL3 LAMA3 SSTR2 ERVW-1 EPDR1 MMP13 PSTPIP1 SLC37A2 RGS1 HIVEP3 TTR BCO1 VIPR2 EVX2 RIMS1 ZNF469 GPRC5A TIMP2 BLK PTN COTL1 NUAK1 ADPRH TENT5C MOXD1 MMP11 DPP4 CXCL14 RSKR HPCAL4 SYT15 SFRP5 ARSI RERG SVOPL KRT7 IGSF21 ADAMTS9 SLC26A3 OSR2 GFRA4 COL14A1 ALDH5A1 VWF SLC16A3 MARCKS ABCC9 TDG IGF2BP2 LY86 F5 FBLN2 KLHL35 GPR37L1 ENPP6 C7 EGR1 CALD1 RBP7 MMP9 KCNMB1 RNF182 CTXN1 RSPH3 FABP4 INHBB JCHAIN MYL3 H1-3 S100A4 GIPC3 CCDC141 TWIST1 LCP1 SEC24D GK COL5A2 LDHA RDH10 CRABP2 BEND4 WNT10A VNN2 DEPTOR RANBP2 POU3F1 CPLX1 TMEM151B FAM20C TNC NFATC1 PLAU ARHGEF28 PROS1 ALDH1A3 SHC2 SFRP4 CCL3 MYOCD TSPAN15 COL1A1 LMX1A H1-0 LHX9 CD99 KCNV1 ALPK3 MGLL DOCK11 CA4 WIPF1 SH3KBP1 COLEC12 MGP TRPV2 KCNE4 HPGDS F3 COL11A1 ISM2 RPS6KA3 FHL5 GJB6 PLTP GPC5 NIBAN2 PMP2 WNT5A S100A6 ADGRD1 F13A1 B3GNT9 POSTN NTN4 DDX4 HSPB2 RAMP1 ALX4 PARVB IRAK4 CCK RNF144A COL1A2 CEL R3HDML ZP1 LAMA5 CYP4V2 MMP2 CYP11A1 VPS37D F8A1 C2CD4C ZFP36 FABP5 NTRK2 AQP1 PERP CD36 COL3A1 GAB2 BLVRA SDC1 PLEKHO2 ANO6 SULF2 RCSD1 RUNX1 DNER FOXL1 MSC CCR2 MTCL1 ACER3 GHSR N4BP2L1 ATRN HSPB8 TLL1 INSM1 AMN SORCS2 HTRA1 KCNK9 RILPL1 GNS MYOZ2 KRT80 PODN FDX1 OTUD1 ADAM8 CXCR1 DACT2 LPAR6 ITGA1 CD200 CEMIP FKBP9 PTAFR MYH11 THBD EDEM1 MYT1 ADAMTS2 HOPX MATN4

Column: mmc2.xlsx-Table_S6-Unnamed_3
Genes (473): CCDC141 ADA PLCL2 SULT4A1 PTGER4 SUN2 GSTO1 CKAP5 HAPLN3 GLCCI1 RCAN3 ESPN ILDR1 SUCO DGAT2 ALG12 CACNB3 USP36 GRHL3 CHD1 TCEA3 CYP27A1 TBC1D30 ZMYND8 RNASEK MTURN LAPTM4B SLC28A1 PHF20L1 SHANK3 NT5DC2 SOAT1 CXXC4 CYP4B1 MR1 ELAPOR2 DAGLA PEMT RNF149 OR10C1 CMBL DPEP2 CA5B TSSC4 TCN2 CR1 TMEM255A SLC44A3 FAR1 BPI SPIRE2 CSRP2 LPL OMA1 DNAJB9 SNX5 DUSP8 GKAP1 VPS13C PALMD MBOAT2 NID1 LPAR3 MTF2 CGNL1 FAM91A1 ABHD2 ENO1 SERPINF1 IDO2 DCX PCDH12 TNFSF10 CFD VWCE ACOD1 RNF144A RORB TMOD2 APOB UTS2R OSBPL3 CCDC186 NAT8 ACOT13 BAZ2B ELL2 CIDEC FZD8 PPP1R1A N4BP2 RHOU SULT2B1 GADD45G CHD9 IL22RA2 SATB1 RNASEH2A UGT1A9 GAMT P4HTM DNAI1 CDKN1B CUX2 MRC2 C2CD4C SLC6A2 CLEC3B DOC2B MTMR7 DLEC1 NTNG1 TEKT2 NDFIP2 FRY AMN MOGAT1 TSPAN15 SARDH EDNRA SPA17 SLC16A1 SERPINC1 PLXNA4 BST1 OLFM2 ITPRIPL1 CASP7 NICN1 DOCK9 KIF3C ST8SIA3 DMBT1 MAOA PHGDH FRK ALDH3A2 CAMK1D SETBP1 GPC3 CASTOR2 HNMT ECT2 SLC16A2 MYOM3 CHCHD10 GIMAP8 FKBP5 COBLL1 EHHADH ACTN2 MFGE8 ABHD5 TLDC2 ARL3 GREM2 HUNK CASP6 TGM4 GNGT1 CHADL UFM1 PEAK1 TPTE2 ROCK1 CIDEA EXD3 SHE SLC51A WNT8B ACSF2 CLIP4 CLCN5 PPP2R5C MID1IP1 SLC38A2 TMEM221 RABEP1 TRIP11 TLE1 LRIG1 SOX7 DHCR24 ARSD PLCD1 FAM20C NCEH1 PRP4K CBR1 PCSK6 GATA5 DTNB DKC1 PACSIN1 NXPH2 PLD5 GLDC MYO15A ANG PAG1 THSD7A FABP3 MTTP TPPP TGIF1 SPAG6 PKDCC CA9 ACSM3 TOR3A USP3 NKX6-2 MCUB TRPM5 QPCT PDPR BECN1 RBM38 TUBA4A SPATA1 HPD AGPAT2 YIPF5 PER2 DUSP16 PPARGC1A GSR MAP3K5 SSX2IP KDM4C DGLUCY GOLGA1 SHPK PRR14L SLC4A4 ABL2 ACOT7 CHIA AEBP1 CCNT2 UQCC5 OBI1 RNF186 RRBP1 MYLK SSC5D DOCK1 RASSF3 KIF21A TMCO4 PLXDC1 LCAT HECW1 BRD10 GFAP MXD4 SNX13 HTR1D TBC1D1 DRC7 SALL1 DTWD1 SFXN1 WDFY2 ZNF516 ZBTB38 CPQ GREB1L MSH4 SLC35E4 FGF19 GNG10 NRIP1 TMEM35B ETFBKMT MCF2L SPIDR TRIM24 PRKG1 CLDND1 ATP2B2 AGXT2 KIF27 SNRNP25 TSPAN7 CHKA OSBPL10 KCNQ1 SCTR TMEM41B B3GNT2 CORIN NPR3 CRIP1 RBFOX3 HSD11B1 PRKCE CAMK2N1 SMYD1 PLBD2 ATRX KMO ACSS1 INHBA KLF9 CAPN5 DPYSL3 SRBD1 RARA ZP1 FPGS SLC2A2 EGR1 DYNC2H1 SLC39A5 ABCB4 APOA1 ASCL1 FAM110B C3 N4BP2L1 LILRB4 TMEM106B A2M NPTXR ROBO1 CASR ADAMTS1 ELOVL2 ECPAS UHRF2 APC RFC5 TRPM7 DMD AFAP1L1 CRTAC1 DIPK1B CD69 ATP6V0D2 EBAG9 FMO3 MOCOS VTN USP54 FAM162B MTR CACNA1H CRHR2 HPSE2 TDRD15 GSTCD PINX1 WNT11 TBX19 ENPP7 PC UNG PISD NPC2 TTR PXYLP1 MST1R ALPL THEMIS2 ITGB6 GJB6 PRLR LIPH SLC12A8 RALGPS1 SULT6B1 NRG2 ERRFI1 BCO1 DBI PHLDB2 UBLCP1 ECE1 KIAA0232 FBLN1 SEPTIN11 GPAT3 CETP PLPPR5 FOS PDIA2 WNT4 EVI5 EPB41L4A ALDOB DCBLD1 TMEM86A ABCA9 SPATS2L SVOPL ATP1A1 ACAD11 SLCO1C1 SLC49A3 KCNG2 B4GALT6 DPYSL2 TMEM229B BRWD1 GNMT AOC1 AXDND1 ESYT3 CTSO EAF2 SYNE3 DGKQ ACMSD CCDC39 ESAM INPP5F SLC35F3 KIAA1958 CES1 PER3 NAALADL2 DNM3 PPP1R9A PLP1 DRAXIN VIPR2 PCGF3 ALDH1A3 TRANK1 C6 TEN1 ACSBG2 POLD4 SLC26A9 KIFC1 SEC22C TSKU CYP2W1 AKAP9 RASSF9 SOCS2 NCALD TDO2 F10 RAB23 ATIC G6PC1 ANO1 DCT TIMP2 MCAM AMPH CTNND2 RAD23B PAQR7 RAD51B SGCG PLCG1 NPR2 ICA1 FAXDC2 JPH2 LCORL PLOD2 PDE11A GFRA2 NAV2 BEAN1 NIPBL RASA4 MIA2 PDCD6IP

Column: mmc2.xlsx-Table_S15-Unnamed_1
Genes (25): ADGRG2 MROH2B CPA1 DRGX ADGRD2 CLDN4 EMP1 ARHGAP32 COL19A1 POU4F1 MAST2 SLC7A9 PTGDS PDE6H CLEC2D CKM JPH2 PRKG2 ATXN2L AMIGO3 NPR1 KIAA0513 FIBP CHADL PRSS12

Column: mmc2.xlsx-Table_S16-Unnamed_1
Genes (713): ASAP1 NSG1 DPP6 TRIL APBA2 TCP11L1 PEA15 RIC3 DLG2 EPHA4 SRGAP1 RAB11FIP2 STXBP5L BRINP1 ANKS1B ABCA2 KCNC2 MFAP3L DIPK1B ANK1 HRH3 STXBP1 MFSD8 SACS FAM219A UPF3A CADM3 TOM1L2 SGTB DENND2A SOX8 TMEFF1 SLC16A14 RGS6 NDST4 TMEFF2 RAB6A B3GAT1 EPHA6 PTPRO TAOK3 YWHAE CNTN5 SLC6A15 SCN3B HTR7 CHRNA7 MPP3 SYT9 B4GALT6 NCKIPSD MANEA LHX5 RUFY3 MAGI2 CACNA1E ALCAM CSMD1 CHST2 ENOPH1 CASKIN1 RCBTB2 MANEAL TNFRSF19 MYT1L FRMPD3 RNF19B SPPL3 CSMD2 ANO4 PTBP2 GPM6B GABRB3 ABCB1 OXR1 SLC4A10 TLN2 SPOCK3 HS6ST2 ATP2A2 PPP3CB RPS6KL1 ECE2 LNX1 PCDHGC3 CELF5 FGF14 KCTD21 EDIL3 YWHAG LRRC7 PYGB NETO1 HCN4 CALB1 FBXL16 MAP3K9 RUFY2 CCSER2 USP46 TTLL1 PKIA GFOD1 PRKAA2 STUM STMN2 SGSM1 MAPK8IP1 PLPPR1 CADPS2 KIT MYO16 ISM1 CAMK2N2 TAFA2 OTUD6B PPIP5K1 GSG1L CHL1 SDC3 CPNE5 ATP6V1D PACRG PLCL1 SMAP1 PCDH9 SNCA PITPNM3 VWA5B1 ITPRID1 RGS14 CALM1 HSD17B11 PHYHIPL PLPPR4 CAB39 GRM1 AK1 PDE4DIP KBTBD11 CELF4 ZNF521 EBF3 MYO5A PCDHGA2 SARM1 VWC2L ADAM22 PAQR8 RABGGTB EPHA5 KCTD16 NPAS3 CCDC9B VAMP2 EPB41L3 PPP2R2C SLC1A4 SAMD10 GDAP1L1 PCDHB15 OGDHL HCN2 RTN4 SLC13A4 SPTBN4 ADGRL3 SHISAL1 PLCB1 UBE2QL1 PRKCE PALM MLC1 IQCJ-SCHIP1 ZDHHC17 MCF2L ST6GALNAC5 ANKRD13B SLC8A2 KIF5C LHFPL3 SLC4A4 FAM171A2 CDH20 DBN1 SLC6A17 TMEM158 NPEPPS RILPL1 SORCS3 NCAM1 CDC42BPB YWHAB SPHKAP ARPP21 DCUN1D4 PADI1 ATP6V0D1 CACNA1A C2CD4C MGAT4C ANKRD9 KIFAP3 BMERB1 TMEM132B RGS17 ACSL4 GABRA1 GPC5 ICAM5 GABRB2 DENND5A TMEM163 PANX2 CRMP1 EVI5L ZDHHC14 NRG3 MPND AMER2 PHYKPL ADD3 SEPTIN7 PCMT1 RNF2 SCN2A SHISA9 MTMR7 AHCYL1 GLRB CACNA1B NEXMIF PCDH7 WDR7 STMN3 CEP170 KCNS2 LGI1 SLC2A13 GRIK2 ELAVL4 S1PR1 GDPD1 DPYSL2 MAPRE3 MAST3 TRIM9 LRRC75B GRIA2 ALDH1L2 YPEL2 TNR NECAB1 PPID NEBL YWHAH TCERG1L COX20 MAST1 SYNJ1 SERTAD4 MAPK1 ATP6V1B2 TMEM121B NOVA1 WASF1 ACOT7 CCDC177 METAP1D KCNG2 GALNT9 H2BC21 OGFRL1 IQUB ARHGEF4 KIF3A PPFIA2 JPH3 CFAP36 DCLK2 LIN7A FSIP1 ELFN2 PCDH17 TAGLN3 CACNA2D2 SLC9A6 JAKMIP3 EMC2 LYRM7 SERINC1 KCNJ6 CPNE9 ATP6V1G1 LRP8 DLK2 BICD1 CCDC181 KCNAB1 PRKAR1B GPRC5B VWA5A GABRA3 NPY5R STX1A FOLH1 PLXNA2 FEZ1 PLCXD3 RAP1GAP POU3F2 PABIR1 OPRL1 SV2C REEP1 FUT9 FGF12 MRAP2 XKR6 ATP6V0C SCAMP1 OPRK1 CNNM1 QPCT DCX CACNG4 CTNND2 MIGA1 CHD5 GPR158 SCN5A TMEM47 MAPK6 SCAI FAM171B ARF3 PCDH10 LRRTM2 SORBS3 UBL3 ARNT2 SLC35G2 CRACD SEZ6L EVL TRPS1 KCTD12 INA TRAPPC10 TMEM151B HACD1 SNTG1 UBXN2B SLC2A1 ENDOD1 PSD2 MYORG LRRTM3 KLC1 CDH18 CPNE2 LSAMP PTP4A1 ARHGAP21 BRD3OS KCNJ3 GNAZ CTXN2 CAMTA1 APC CBX6 SYNGR3 PLCB4 CELSR2 SCN2B HDHD2 SYN2 ATP9A BRSK2 LRRN2 PTPRT MAP4K4 ADCY1 MTMR2 ATP6V1C1 DLGAP1 UNC119 CLCN4 LRRC61 GRIA3 KCNS1 SLC39A10 SEMA6D CASD1 NLGN4X STAU1 SPOCK2 PIP4K2B TMCC2 ELAVL2 GRIA1 ARHGEF2 NTM ADCY8 ITSN1 SLC7A5 ADGRB1 TMEM196 KIF21A TAFA5 AKIP1 SYT13 MAGI1 MICU3 MAPK8IP2 NAPB INSYN1 ABLIM2 SEPTIN4 SYNPR ATP2B2 KCND3 KIF1B IL5RA TRIM46 CERCAM MRTFB SYT11 HTR1B PANK4 GRK3 CACNA2D3 KIF1A NPTN REEP2 PFKP SPRED1 CACNA1I DRC11 CNTN4 HPCAL1 GNG2 FBXW7 FNTA PHACTR3 CIT ATP8A1 LRRC8B FBXO2 FAXC PTPRM NSF MARCHF1 ATP1B1 FOXJ1 EPDR1 PHLPP1 ABHD8 TOMM70 NIPSNAP2 NRG1 TSPAN7 RABEP1 LMTK1 HSPA12A ARL8A B3GALT1 MYO18B KCNC1 MBNL2 DNAJC6 FCHO1 APBA1 ITGB8 PKP4 PITPNC1 WDR31 UBASH3B MAP1A CFAP144 EFHD2 ADD1 FHOD3 RBFOX3 CDK5R1 TSNARE1 GRIA4 APC2 GRID1 FBXO9 ASTN1 RAB12 GRIK3 DIP2B SS18L1 ELOVL6 CLCN3 RIMS3 RTN1 TMEM271 MAP3K12 PIGZ PTPRD STK32B TPPP3 LRRTM1 ASIC1 TMEM65 NRXN1 AMPH PPP1R2 TUB ATP6V0A1 MAPK8IP3 SLC9A7 LRRC4C ATP2B1 MAP6 NECTIN1 GPR52 UMAD1 FRRS1L ACYP2 HEXD SMOX NBEA CTIF GPR37L1 RPUSD1 DIP2C GABRR2 PHACTR1 KCNJ12 TENM1 RASGEF1A LDB2 CNTN1 CIMIP4 KCNC4 CAMK2G DPYSL5 SLAIN1 RSPH1 PTPRN RALYL CAVIN4 LRRC55 NLRP3 DRP2 TTBK1 CDH12 NISCH NRIP3 PPP3CA RBFOX1 KIDINS220 CPLX2 GNB5 FAIM2 EPS15 EPB41L1 SLC8A1 GABARAPL1 TMEM179 UNC5A SYBU AK5 FBXO41 PDK2 AADACL4 RAPGEF4 ERICH3 CCDC127 RNF170 LAMP2 SUB1 OPCML RTKN SNN CLASP2 TMEM240 ARHGAP39 INO80C SCN8A HK2 KBTBD3 ST8SIA6 ALDOC BDH1 MMD2 CDK14 MPP2 ARL6IP1 PRKCZ ADRA1D DCLK1 AK9 PPP1R9A LARP6 CRIM1 PPFIA4 CHN1 GABRG2 MSANTD1 ASPHD2 MAP6D1 DNM3 IL1RAPL2 DAB1 TMEM114 PPFIA3 SCUBE1 BECN1 KCTD8 G3BP2 ATP6V1E1 CCDC28A ATCAY ZNF385D CLDN11 PCDHB4 SYT4 KIF5A GPD2 SLC6A1 SHANK3 SPTAN1 SLC16A3 MAP2 ADAM23 GABRA2 SLC8A3 KCNG1 SEPTIN3 SLC17A6 CACNB4 UBE2V2 NLGN1 ATP6V1A DTNB FAM167A ATP1B3 MYADML2 MINDY3 MINAR1 FRMPD4 SVOP GABARAPL2 NSMF FN3K DYNC1I1 MARCHF11 SYT6 RUSC2 SNAP91 ACAP3 KCNA4 ATP6V1H TK2 PBX3 ASPNAT SYN3 AMER3 COG6 LIMCH1 OSGIN2 IQSEC1 PSD3 NCAM2 ANK2 RIT2 TMOD2 ABR CNTNAP5 RGS9BP ARHGEF9 CYRIA HS3ST5 PCDH11X SLC4A3 PPP3R1 KRT222 FGFR2 GRIN3A FAM234B SPTBN1 AFF3 FAM81A CLGN CTTNBP2 RELCH KIRREL3 NRXN3 RIMS2 CALN1 SCAMP5 CYFIP2 SYT2 BTBD17 RAP1GDS1 STX19 CDK17 GUCY1B1 CCDC92 ISCA1 ASIC2 SCG2 FAM181B FYN HSPA4L TSPOAP1 BLVRA IL12RB2
